Paper: PMC8131923
Source: Rummagene, which extracts columns of genes from supplementary tables. Genes are given as human symbols even where the study used another organism, and not in the table's order.

Column: main.nxml--Gene_protein
Caption: a marked 50% to 70% decrease in interscapular BAT mass compared with WT littermates (**Table 1**)  In vivo studies of BMPs with phenotypes related to adipose tissueBMP4BMP7BMP8BBMP3BBMP14BMPR1ABMPR2
Genes (7): GDF10, BMP4, BMP8B, BMPR2, BMPR1A, BMP7, GDF5
